Gene lists read by software from the paper's tables and supplementary files (Rummagene). Names were converted to human gene symbols, whatever the organism studied; row order is not kept.

Genes (8): C12orf57 C2 C3 C4A C5 C6 C7 C9
Column: healthcare-10-01420.nxml--PEB-es_SCALE

Paper: PMC9408121
